Source: Rummagene, which extracts columns of genes from supplementary tables. Genes are given as human symbols even where the study used another organism, and not in the table's order.

Genes (13): ARG1 CCL2 CD86 CHI3L1 CXCL2 ELAVL1 GAPDH IL1B IL6 MRC1 NFE2L2 NOS2 TNF
Column: KJM2-42-e70108-s002.docx-0-Gene_id

Paper: PMC12884777
